Paper: PMC6292215 (part 1 of 2)
Source: Rummagene, which extracts columns of genes from supplementary tables. Genes are given as human symbols even where the study used another organism, and not in the table's order.

Column: NIHMS1510871-supplement-6.xlsx-Splicing_validation_primers-RMATS
Caption: Using RT-PCR, we validated selected alternative and cryptic splicing alterations (Figures S5 and S6; **Table S6**)
Genes (8): CASK DDX18 ELMOD1 KIF2A NUSAP1 RASGRP1 STAG3 XRN2

Column: NIHMS1510871-supplement-5.xlsx-SE_Ex-geneSymbol
Caption: RBM17, U2SURP, or CHERP function on both annotated alternative splicing (AS) (Figure 6A; Tables **S4**)
Genes (269): AACS AAMDC AASDH ABHD11 ACAA1 ACP2 ACSF3 ACSS2 ADA ADAMTS13 ADGRV1 AFMID AGBL5 AKNA ALDH18A1 ALX1 ANGEL2 ANKAR ANKRD9 ANO10 AOPEP APBB1 ARFGAP2 ARHGAP22 ARID4B AS3MT ATP2C1 ATP7B AZIN2 BANP BCAT2 BEND5 BIRC6 BMAL1 BOC BRPF1 BTN3A2 C1orf52 C21orf58 C4orf33 CACHD1 CATSPERE CCDC57 CCDC88B CCM2 CCNDBP1 CDK5RAP2 CDS1 CENPE CEP135 CFAP43 CFAP96 CHFR CHTF8 CIAO2A CNNM1 CNPY3 COL4A3 COQ3 CRTC1 CSAD CTC1 CTDP1 CYP2R1 DAGLB DGLUCY DGUOK DHX33 DNAAF5 DTYMK DZIP1L EBF3 EPB41L1 EPB41L2 EPM2A ERP29 ESRRG EXD2 EYA2 FAHD2A FAHD2B FAM13B FAM193B FARS2 FBXL4 FBXO38 FOXRED2 FRAS1 GALNS GALNT2 GANC GIN1 GINS3 GLI1 GLMP GLYR1 HDX HNRNPR HPGD HPS1 HPS3 IL18R1 ING3 IP6K2 IQCE ITGB1BP1 KCTD20 KIAA1958 KIF17 LAYN LCOR LEKR1 LETMD1 MATCAP2 MATK MDM4 MED16 METTL26 MGME1 MMP21 MON1A MOSPD1 MPDZ MPI MPPE1 MROH7 MRPL55 MRPL9 MSANTD1 MTCP1 MTFP1 MYO1H MYO3A MYO5B N4BP2L2 NAGLU NAV2 NBPF11 NEDD1 NFIB NID1 NINL NISCH NLGN3 NPAS1 NPM2 NR1H3 OBSCN OGFOD3 OTUD6B OXSM PAN3 PARPBP PDE9A PHKA2 PHYKPL PI4KB PIGT PKD1L1 PLAG1 PLSCR4 POLL POLQ POMT1 PPM1K PPP2R2A PQBP1 PREPL PRKAB2 PRKAR2A PRMT2 PRRC2B PRSS16 PSTK PTER PTPDC1 PXMP4 RACGAP1 RAD52 RAPGEF1 RASGRP1 RBM10 RBM4 RC3H2 RCOR3 RDH16 RGS12 RHBDD1 RHBDL3 RIBC1 RNF43 RNMT RPAP1 RPL17 RPP14 SCART1 SCMH1 SELENBP1 SENP5 SFI1 SLC2A8 SLCO4A1 SPRED2 STOML1 SUMF2 SVIL SYNGR4 SYNJ2BP-COX16 SYTL3 TASOR2 TBC1D25 TET2 TFDP2 TFEB THEMIS2 THTPA THYN1 TLE1 TMEM100 TMEM108 TMEM126B TMEM127 TMEM175 TNIK TOR2A TPCN2 TRIM66 TRIT1 TRMT13 TRMT2B TRMT9B TRNAU1AP TRO TSPAN31 TSTD3P TTLL3 TUB TUBD1 TXNDC15 UBXN11 UPF3A UQCRH USP54 WASF3 WASHC5 WDR17 WDR6 WDR73 YEATS2 YIF1A YLPM1 ZC3H14 ZCCHC9 ZFYVE19 ZNF107 ZNF133 ZNF136 ZNF197 ZNF232 ZNF266 ZNF286A ZNF287 ZNF33B ZNF568 ZNF621 ZNF75D ZSCAN23 ZSCAN29 ZSCAN32

Column: NIHMS1510871-supplement-5.xlsx-SE_In-geneSymbol
Caption: RBM17, U2SURP, or CHERP function on both annotated alternative splicing (AS) (Figure 6A; Tables **S4**)
Genes (1584): AACS AAMDC AAMP ABCA1 ABCA7 ABCF2 ABHD12 ABHD17B ABI1 ABI3BP ABLIM2 ACAA1 ACAD10 ACE ACER3 ACLY ACOT9 ACP1 ACSF3 ACSL3 ACSS2 ACTN2 ACTR3B ACY1 ACYP1 ADAM11 ADAM15 ADAM22 ADAM8 ADAMTS13 ADAMTS20 ADAMTS6 ADAMTSL1 ADAMTSL5 ADAT1 ADCY6 ADCYAP1R1 ADD1 ADD3 ADGRE1 ADGRE5 ADGRG2 ADGRG6 ADGRL1 ADGRL2 ADGRL3 ADGRV1 ADHFE1 AEBP2 AFG1L AFG3L2 AFMID AFTPH AGAP4 AGBL3 AGL AGO1 AGO4 AGRN AGTPBP1 AGTR1 AGTRAP AHI1 AK2 AK8 AKAP13 AKAP9 AKR1A1 ALDH5A1 ALG13 ALG2 ALG8 ALKBH8 ALOX15 ALPK2 AMN1 ANAPC1 ANK2 ANK3 ANKAR ANKMY1 ANKRD10 ANKRD13D ANKRD26 ANKRD36 ANKRD36B ANKRD36C ANKRD6 ANKS1B ANXA11 ANXA8 AP1B1 AP1G1 AP1G2 AP3M2 AP3S2 AP4B1 APLP2 APOOL APP ARAP1 ARAP3 ARFGAP2 ARFIP1 ARHGAP17 ARHGAP5 ARHGEF2 ARID2 ARL15 ARL6 ARMC8 ARMCX4 ARMCX5 ARPP19 ARRB1 ARRB2 ARV1 ARVCF ASAP2 ASAP3 ASH2L ASPH ATF2 ATF7 ATF7IP2 ATG10 ATG12 ATG13 ATG16L2 ATIC ATM ATP11A ATP11C ATP2C1 ATP6V1C2 ATP8B4 ATP9B ATPSCKMT ATRX ATXN1 ATXN2L AUH AUP1 AURKA AURKB AUTS2 AVIL AZIN2 B4GALT4 BACH1 BACH2 BAHCC1 BANP BARD1 BBIP1 BBOF1 BBS5 BBX BCL2L12 BCOR BCS1L BECN1 BEND3 BET1 BEX4 BICD1 BIN1 BLM BLTP1 BLTP2 BLTP3A BMAL2 BMPER BNC2 BNIP1 BORA BPTF BRCA1 BRSK1 BTBD9 BTN3A3 BTNL9 BUD23 C11orf65 C19orf12 C2CD5 C2orf15 C2orf92 C3orf18 C6orf52 CABYR CACNA1C CACNA1D CACNA1H CACNB3 CACNB4 CADM1 CADPS2 CALM2 CALML4 CAMK2B CAMK2G CAMKK1 CAMSAP1 CAMSAP3 CAMTA1 CAPN7 CARD19 CARM1 CARMIL2 CARS2 CASD1 CASK CASP8AP2 CAST CATSPERD CATSPERE CATSPERG CCDC136 CCDC14 CCDC146 CCDC150 CCDC175 CCDC18 CCDC183 CCDC7 CCDC77 CCDC9B CCM2 CCM2L CCNT1 CCNY CCP110 CCSER1 CD40 CD46 CD47 CD59 CDAN1 CDC123 CDC14B CDC25C CDC42BPG CDK18 CDK4 CDKL1 CDKL3 CEMIP2 CENPE CENPF CENPK CENPL CENPS-CORT CENPU CEP126 CEP128 CEP164 CEP350 CEP43 CEP57 CEP57L1 CEP78 CEP95 CERS5 CERT1 CETN3 CFAP251 CFAP300 CFAP43 CFAP44 CFAP58 CFAP70 CHCHD3 CHFR CIAPIN1 CIB2 CLASP1 CLCNKB CLHC1 CNOT1 CNOT10 CNOT2 CNTROB COBLL1 COL13A1 COL25A1 COL4A6 COL7A1 COLEC11 COLQ CORIN CORO6 CPAP CPEB2 CPEB4 CPLANE1 CPM CRCP CREB5 CREBBP CREBZF CREM CRIP3 CRTC1 CRYZ CSAD CSNK1G3 CSNK2A1 CTC1 CTNND1 CTTN CUTC CWF19L1 CYB561D1 CYB5R5 CYLD CYP2C18 CYP3A43 CYP3A5 CYP4F2 CYRIB DACH2 DAGLB DAP3 DBF4B DCAF16 DCAF4 DCAF6 DCAF8 DDB1 DDHD1 DDIAS DDR2 DDX19A DDX42 DENND1B DENND3 DEPDC5 DERL1 DESI1 DGCR6L DGKH DGKQ DHDDS DHDH DHRS12 DHX30 DHX58 DIAPH3 DLEC1 DLG1 DLG4 DMAC2 DMD DMGDH DMKN DMTN DMXL1 DMXL2 DNA2 DNAAF9 DNAH14 DNAH6 DNAH7 DNAJC19 DNAJC22 DNAJC6 DNASE1 DNHD1 DNM1L DNM2 DNMT3B DOCK1 DOCK3 DONSON DPP7 DPP8 DPYSL5 DRC8 DSC2 DSCC1 DTNBP1 DTX3L DVL2 DYNC1I1 DYNC2H1 DYNLRB1 DYRK3 DYSF DZANK1 DZIP1 E2F6 EBF3 ECT2 EDA EDEM2 EDRF1 EED EEF1AKMT1 EEF1G EFCAB12 EFCAB13 EFCAB6 EHBP1 EHMT1 EIF2B4 EIF2D EIF3M EIF4E3 EIF4G1 EIF4G2 EIF4G3 EIF4H ELAPOR1 ELK1 ELMOD1 ELMOD3 ELOVL5 ELP2 EMC2 EMC3 EML5 EMSY ENOSF1 ENPEP ENPP3 EP400 EPB41 EPB41L1 EPHA10 EPSTI1 ERBIN ERC1 ERCC6 ERCC6L2 ERI3 ERICH2 ERICH5 ESRRG EWSR1 EXD2 EXO1 EXOC1 EXOC2 EXOG EXOSC9 EYA3 F12 FAAH2 FAF1 FAHD2A FAM107B FAM13B FAM156A FAM161A FAM161B FAM227B FAM228B FAM76A FANCD2 FANCM FARP2 FARSB FASTKD1 FASTKD3 FAXC FBN3 FBXL13 FBXL6 FBXO16 FBXW8 FCSK FDFT1 FDPS FERMT2 FERRY3 FHAD1 FHIP1A FHOD3 FIP1L1 FIRRM FKBP14 FLCN FLNA FLNB FLNC FLT3LG FMNL3 FMO5 FN1 FNDC1 FNIP1 FOXM1 FOXN3 FRA10AC1 FRAS1 FRMD8 FRS2 FRYL FSD1L FSTL4 FUBP1 FUZ FXR1 FYN FZD3 GABPB2 GABRB3 GADD45G GALNT14 GALT GANAB GAPVD1 GARNL3 GARRE1 GART GAS2L1 GCNT1 GFRA1 GGCX GIGYF2 GINS3 GIPR GIT1 GIT2 GK5 GLB1L GLB1L3 GLI1 GLIS3 GLMP GMPPB GNAI2 GNPDA2 GOLGA2 GOLGA4 GOLGB1 GOPC GORASP1 GOSR2 GPAT4 GPATCH2L GPATCH8 GPBP1 GPI GPM6A GPR107 GPR137 GPR180 GRB10 GRB7 GRHL1 GRHPR GRID2IP GRIN1 GRIP2 GSDMB GSK3B GSTO2 GSTP1 GTF3C2 HABP4 HACE1 HACL1 HDAC10 HDAC3 HDAC5 HDAC6 HDAC7 HDDC2 HDX HEATR1 HECTD2 HECW1 HELLS HERC4 HFM1 HHAT HID1 HIPK3 HMG20A HMGCS1 HMGN5 HMGXB4 HMMR HNRNPA1L2 HNRNPH3 HNRNPM HPS4 HPS5 HR HROB HS6ST2 HSD17B4 HSF2 HSF4 HSPG2 IDI1 IFFO1 IFIT1 IFT172 IFT43 IFT54 IFT56 IFT57 IFT81 IGFLR1 IGSF3 IGSF9 IL12RB2 IL15 IL17RA IL17RB IL17RC IL18R1 IMMP1L INCENP INO80C INPP5J INSIG1 INTS7 IPO11 IPO9 IQCB1 IQCH IQCK IQSEC1 IQSEC2 IRAK4 IRF1 ISOC2 ISYNA1 ITCH ITGA10 ITGA6 ITGAE ITGB3BP ITGB4 ITGB5 ITPR3 JAK3 JAKMIP2 KATNBL1 KCNAB2 KCNN1 KCNT2 KCTD19 KCTD20 KDM4D KDM6A KIAA0232 KIAA0586 KIAA0753 KIAA1191 KIAA1217 KIAA1328 KIF13A KIF13B KIF16B KIF21A KIF27 KIF3A KIZ KLHDC10 KLHL13 KLHL17 KLHL3 KLHL32 KLK8 KMT5C KPNA7 KRABD4 KRIT1 KTN1 KYAT1 KYAT3 L3MBTL2 LAMP1 LARGE1 LARP1B LARP4 LATS1 LBR LDAF1 LETM2 LETMD1 LGALS9 LGMN LGR5 LHPP LMF1 LMO7 LMTK2 LNPK LONRF3 LPIN1 LRBA LRCH3 LRR1 LRRC17 LRRC27 LRRC37A3 LRRC39 LRRC42 LRRC49 LRRC8B LRRC9 LRRD1 LRRFIP1 LRRFIP2 LRRIQ1 LRRK2 LRTOMT LTA4H LTBP4 LUC7L2 LVRN LYPD6B LYST LZTS2 MACF1 MACROH2A1 MADD MAGT1 MAK MAMDC4 MAP2K7 MAP3K3 MAP3K4 MAP3K9 MAP4K1 MAP4K2 MAP4K3 MAP4K4 MAPDA MAPK11 MAPK12 MAPK8IP3 MAPKAP1 MAPKBP1 MARK1 MARK2 MARK3 MATR3 MAX MBD1 MBD5 MBNL1 MBOAT2 MBTD1 MCCC1 MCTP1 MDH1B MECOM MECP2 MEGF6 MEGF8 MEIG1 MEIS2 MELK METTL25 METTL26 METTL3 MFF MFSD8 MGA MGRN1 MGST3 MIB2 MICOS10 MICOS10-NBL1 MICU2 MINDY3 MIOS MIPOL1 MISO1 MKI67 MKNK1 MLLT10 MLXIPL MNAT1 MNMIP1 MOCOS MOCS1 MON2 MORF4L2 MPDZ MPHOSPH9 MPRIP MPV17 MPZL1 MR1 MRC2 MROH1 MROH8 MRPL33 MRPL52 MRPL55 MRPS18C MRPS35 MSRB3 MTA1 MTA3 MTF2 MTMR1 MTMR11 MTMR2 MTMR3 MTMR4 MTRR MTSS1 MTURN MUC1 MYCBP2 MYEF2 MYNN MYO15B MYO18A MYO1B MYO3A MYO5A MYO6 MYO7A MYO9A MYRF N4BP2 NAA10 NAA15 NAA16 NAB2 NABP1 NACA NADSYN1 NAE1 NAMPT NAP1L1 NARS2 NASP NAV2 NBN NCAM1 NCAPG2 NCKIPSD NCOA1 NCOR2 NDC1 NDEL1 NDFIP1 NDRG2 NDUFAF5 NDUFB5 NEB NECAB2 NEK1 NEK3 NEK5 NEMP1 NEO1 NEURL4 NEXN NF1 NF2 NFAT5 NFATC3 NFE2L1 NFIB NFIX NGLY1 NIN NINL NIPAL2 NKAP NLRC5 NLRP1 NME7 NMT2 NOD1 NOL8 NOXA1 NPC1L1 NPHP3 NPHP4 NPRL3 NR1H3 NR2C2 NR4A3 NRCAM NRIP3 NRXN2 NRXN3 NSD1 NSDHL NSL1 NSMF NT5C3A NUDT13 NUDT17 NUDT2 NUDT7 NUMB NUP214 NUP54 NUP62CL OBSCN OBSL1 OCA2 OCEL1 OCRL ODC1 ODF2L ODR4 OFD1 OGA OGDH OGDHL OGFOD2 OGG1 OPA1 OSBPL2 OSBPL6 OSBPL8 OSTC OXR1 P2RX5 PABIR2 PAFAH2 PALM2AKAP2 PAMR1 PAPPA2 PAQR6 PARD3 PARL PARP11 PARP12 PARP6 PARPBP PASD1 PBRM1 PCBP2 PCBP4 PCGF6 PCNX1 PCNX2 PCSK6 PDCD2L PDCD4 PDE8A PDGFC PDHA1 PDK1 PEAK1 PEX1 PEX11G PFKFB4 PGAP2 PGAP3 PGM3 PHB2 PHF3 PHKA1 PHKA2 PHKB PHOSPHO2-KLHL23 PHYHD1 PICALM PIGB PIGG PIGN PIGO PIGQ PIK3CB PIKFYVE PIP5K1C PITPNA PKD1 PKIB PKM PKN2 PLA2G4C PLA2G6 PLAG1 PLAGL1 PLCB4 PLD1 PLD3 PLEKHA1 PLEKHA2 PLEKHA4 PLEKHA5 PLEKHM2 PLIN5 PLK4 PLPP4 PMM2 PNISR PNPLA8 POGLUT1 POGZ POLDIP3 POLG POLL POLM POLQ POLR3F POMT1 PORCN PPARA PPARG PPFIA2 PPFIA4 PPFIBP1 PPIG PPIP5K1 PPIP5K2 PPM1A PPP1R35 PPP2R5C PPP3CB PPP3CC PPP4C PPP4R3B PPP6R2 PPP6R3 PPWD1 PRC1 PRIMPOL PRKAA1 PRKAG1 PRKDC PRMT3 PRMT7 PROS1 PROSER3 PRPF40B PRPS1 PRR16 PRRG1 PRRT4 PRSS12 PRSS16 PRSS36 PRUNE1 PRXL2C PSMD2 PSMD3 PSME4 PSMG1 PSMG4 PTCH2 PTDSS1 PTGES3L-AARSD1 PTK2 PTK7 PTPA PTPN13 PTPRG PTPRM PTPRS PTPRU PTPRZ1 PUM1 PUM2 PUS7L PUSL1 PXDNL PXK PXYLP1 PYCR2 QRICH1 QTMAN R3HCC1L R3HDM1 R3HDM2 RAB18 RAB28 RABGGTB RACGAP1 RAD1 RAD23B RAD51AP1 RAD51D RAD54B RAD9B RALY RANBP17 RANGAP1 RAP1A RAPGEF2 RAPH1 RBIS RBM10 RBM26 RBM39 RBM41 RBM44 RBM48 RBM5 RBM6 RBPJ RCE1 RCN2 RECK RECQL4 RENBP REPS1 RERE REV3L REX1BD RFC2 RFX3 RGL1 RHBDD2 RHBDL3 RHOA RHOC RHOT1 RIC8A RIF1 RIMS1 RIPK2 RLIM RNASET2 RNF135 RNF138 RNF19A RNF217 RNF34 RNF38 RNF4 RNF41 RNPEPL1 ROBO1 ROBO2 ROBO3 ROGDI RPAIN RPAP2 RPE RPL18 RPL4 RPL5 RPN2 RPP30 RPRD2 RPS24 RPS6KC1 RRAGD RREB1 RRM2 RSPH4A RSRC2 RTCA RTN2 RTN4 RUFY3 RYR1 RYR2 SALL2 SAMD4B SANBR SAP30L SAT1 SBF1 SCAF8 SCAI SCAMP1 SCAMP5 SCARF2 SCMH1 SCML1 SCN8A SCNN1D SDHA SDHC SDK1 SDK2 SDR39U1 SEC11A SEC16A SEC24B SEC31A SEC61A1 SEC61A2 SELENOI SELENOW SEMA4D SEMA6D SENP6 SERGEF SERPINB1 SETD2 SETDB2 SETMAR SF1 SF3B3 SFI1 SFXN2 SFXN5 SGTA SH3BP1 SH3D19 SH3GL3 SH3GLB1 SH3GLB2 SH3YL1 SHBG SHC2 SHROOM1 SIDT2 SIGIRR SIL1 SIMC1 SIN3B SIRT3 SKA2 SKA3 SLC10A7 SLC16A10 SLC16A7 SLC1A4 SLC20A1 SLC20A2 SLC22A17 SLC24A1 SLC25A12 SLC25A16 SLC25A17 SLC25A19 SLC25A26 SLC25A29 SLC25A39 SLC26A6 SLC29A1 SLC30A6 SLC30A9 SLC35B3 SLC35H1 SLC37A3 SLC37A4 SLC38A1 SLC38A6 SLC39A10 SLC39A14 SLC39A4 SLC3A2 SLC43A1 SLC45A4 SLC47A1 SLC4A5 SLC5A5 SLC66A3 SLC68A1 SLC6A4 SLC71A2 SLC7A6 SLC9A5 SLC9A8 SLCO2A1 SLCO4C1 SLCO5A1 SLCO6A1 SLMAP SLX9 SMARCA1 SMC1B SMC4 SMC6 SMCO2 SMPD4 SNAP25 SNAP91 SNCAIP SND1 SNX14 SNX16 SNX17 SNX21 SNX32 SOCS4 SORBS2 SORBS3 SORCS1 SOS1 SOX5 SPAG4 SPAG9 SPATA18 SPIDR SPIRE1 SPNS2 SPOP SPOPL SPOUT1 SPRYD3 SPTAN1 SPTLC1 SRP9 SRPK1 SRRM1 SRRM3 SS18 SSBP3 SSH2 ST6GALNAC6 ST7L STAC STAG2 STARD6 STAU1 STAU2 STEAP2 STIM2 STK39 STRADA STRN3 STT3B STX16 STX2 STXBP2 STXBP5 STYXL1 SUCO SUGCT SUGT1 SUMF2 SUPT20H SUSD1 SYCP2 SYCP2L SYNCRIP SYNE1 SYNGR3 SYNJ1 SYPL2 SYT14 SYTL3 SYTL4 SYVN1 SZT2 TACC2 TAF4B TAMM41 TARS2 TASP1 TATDN3 TAX1BP1 TBC1D12 TBC1D14 TBC1D19 TBC1D23 TBC1D24 TBC1D31 TBC1D32 TBC1D5 TBC1D7 TBC1D8 TBCK TBL1X TBPL1 TBX18 TBX3 TCEAL9 TCF7 TCF7L2 TCOF1 TCP1 TCTN1 TCTN3 TEAD2 TEKT3 TENM1 TENM3 TERF1 TESMIN TEX10 TEX14 TFDP1 TFDP2 TFEB TGFB2 THAP4 THOC2 THUMPD2 TIA1 TIAM1 TIMMDC1 TLE2 TLE4 TLK2 TM9SF2 TMA16 TMBIM4 TMCC2 TMEM106C TMEM141 TMEM168 TMEM217 TMEM218 TMEM232 TMEM25 TMEM254 TMEM255A TMEM263 TMEM62 TMEM63C TMPO TMTC3 TNC TNFRSF12A TNIK TNNT1 TNRC18 TNRC6A TNRC6C TONSL TOR1B TP53BP2 TPCN2 TPD52 TPD52L1 TPD52L2 TRAPPC13 TRAPPC2 TRAPPC6A TRERF1 TRIM16 TRIM33 TRIM65 TRIP11 TRIP12 TRIP4 TRIP6 TRMT1 TRPC1 TRPC4AP TRPM7 TSEN15 TSG101 TSGA10 TSLIG1 TSNAXIP1 TSPAN19 TTBK2 TTC17 TTC23 TTC28 TTC6 TTLL1 TUBG2 TUG1 TUSC3 TUT4 TXNL4A UBA2 UBA7 UBAP1 UBE2C UBE2F UBE2K UBE3D UBN2 UBP1 UBR3 UBXN7 UCHL5 UCKL1 UFM1 UGGT1 UHRF2 ULK1 ULK3 ULK4 UMPS UNC13B UPP1 UQCC1 URGCP URI1 USF2 USP15 USP19 USP22 USP35 USP53 USP9X VAMP4 VCF1 VEZT VLDLR VMP1 VPS29 VPS35L VPS45 VPS50 VRK3 VSIG1 VWA3A WASF1 WDFY3 WDR19 WDR27 WDR45 WDR47 WDR90 WIPI1 WIPI2 WNK3 WRN XAB2 XPC XPO1 XRN1 XRRA1 YAP1 YBEY YPEL5 YTHDC2 YTHDF1 ZCCHC10 ZCCHC8 ZCWPW1 ZDBF2 ZDHHC16 ZDHHC20 ZDHHC21 ZDHHC3 ZDHHC8 ZFAND1 ZFAND4 ZFP62 ZFP69B ZFX ZFYVE21 ZFYVE28 ZGRF1 ZHX2 ZKSCAN8 ZMIZ2 ZMYM1 ZMYND8 ZNF12 ZNF133 ZNF138 ZNF140 ZNF155 ZNF195 ZNF197 ZNF215 ZNF217 ZNF227 ZNF268 ZNF304 ZNF33A ZNF33B ZNF346 ZNF384 ZNF419 ZNF433 ZNF446 ZNF507 ZNF518A ZNF546 ZNF550 ZNF559-ZNF177 ZNF566 ZNF615 ZNF618 ZNF638 ZNF655 ZNF664 ZNF691 ZNF717 ZNF773 ZNF83 ZNG1A ZNG1E ZNG1F ZSCAN12 ZSCAN20 ZSCAN29 ZSWIM8 ZUP1 ZYG11A ZZZ3

Column: NIHMS1510871-supplement-5.xlsx-RI_Ex-geneSymbol
Caption: RBM17, U2SURP, or CHERP function on both annotated alternative splicing (AS) (Figure 6A; Tables **S4**)
Genes (30): ACAD11 AMZ2 ATP2A3 BET1 BORCS7 COL25A1 CSK DKC1 FXYD3 INTS6 JKAMP MDK MED6 MIER1 NKIRAS2 NSUN5 OGG1 PDLIM5 PHPT1 PPP1CC RECQL5 SCAF8 SF1 SLC35F5 SMARCC2 STIL SUMO1 TENT2 TK2 VAMP1

Column: NIHMS1510871-supplement-5.xlsx-RI_In-geneSymbol
Caption: RBM17, U2SURP, or CHERP function on both annotated alternative splicing (AS) (Figure 6A; Tables **S4**)
Genes (13): BAIAP2 CARD19 HNRNPM HSDL1 MSTO1 MTF2 PAPOLA PTEN RPL17 RUMY1 SMARCC2 STRADA VAMP1

Column: NIHMS1510871-supplement-5.xlsx-MXE_Ex-geneSymbol
Caption: RBM17, U2SURP, or CHERP function on both annotated alternative splicing (AS) (Figure 6A; Tables **S4**)
Genes (730): AAMDC AASDH ABCA5 ABCA8 ABCD4 ABCG4 ABHD11 ABHD14A-ACY1 ACAA1 ACACB ACAD10 ACAD11 ACOX1 ACSF3 ACSL3 ACVRL1 ACYP1 ADAM15 ADCY9 ADGRE2 ADGRG2 ADPGK AGRN AGTPBP1 AK2 AKAP8 AKIP1 ALG13 ALPL AMMECR1L ANAPC5 ANGEL2 ANKAR ANKMY1 ANKRD10 ANKRD11 ANKRD31 ANKRD36 ANKRD36B ANKRD36C ANKRD6 ANKS3 ANO10 AP1G1 AP1G2 AP3S2 AP4B1 APBB1 APBB2 APEX2 APOBEC3D APOO ARFIP2 ARHGEF10L ARHGEF40 ARHGEF7 ARID4A ARIH2 ARL17B ARMC9 ARNT ARPP19 ARRB2 ASPH ASPM ATF7IP2 ATM ATP5F1C ATP7B ATP9B ATRX AURKA AUTS2 AXDND1 BABAM1 BANP BBOF1 BBS5 BBS7 BCAR1 BCAS4 BCL2L12 BCL9 BIN1 BLTP2 BMAL2 BORA BPTF BRD8 BRF1 BRPF3 BTN3A2 C11orf24 C19orf12 C20orf96 CABIN1 CADM1 CADPS2 CALML4 CALU CAMTA1 CAPN15 CAPRIN2 CARD19 CASD1 CAST CCDC112 CCDC15 CCDC66 CCDC7 CD40 CD47 CD55 CDC25C CDK14 CDK5RAP1 CDK5RAP2 CEMIP2 CEP135 CEP83 CEP95 CERS2 CFAP69 CFAP70 CHFR CHLSN CHN1 CHRD CHRNA5 CLCC1 CLN3 CLTCL1 COL13A1 COL25A1 COMMD4 COPS4 CPAP CPEB4 CRACD CREBBP CREM CROT CRTC1 CSAD CSNK1G3 CSPP1 CTDP1 CTNNB1 CUL3 CYB5R5 CYP2J2 CYRIB DAAM2 DAGLB DDIAS DENND1B DENND4B DENND5B DENND6B DEPDC5 DGKD DHDDS DHODH DIABLO DIAPH2 DISP1 DLG1 DLG4 DLST DMKN DMXL2 DNAAF9 DNAH12 DNAH14 DNAJC24 DNM1L DNM2 DNMT3B DOCK3 DPM1 DTNBP1 DUSP22 DZIP1 E2F7 EDA2R EDEM2 EIF2D ELMOD1 ELMOD3 ELOVL5 ELP1 ELP2 EMID1 ENDOV ENKD1 ENOSF1 ENOX2 ENTPD5 ENTPD6 EPB41L1 ERAL1 ERCC6 ERI3 ERICH2 ETHE1 EXOC1 EXOC2 EYA4 FADS3 FAHD2B FAM13B FAM193B FAM227A FAM228B FANCD2 FANCM FASTKD1 FASTKD4 FBXL4 FBXL6 FDPS FDXR FGFR3 FOXM1 FOXN4 FOXRED2 FPGS FSD1L FUT8 FYN GANC GARIN5A GARNL3 GGCX GHDC GIGYF2 GIT2 GLG1 GLMP GLT8D1 GLYR1 GMPR2 GPBP1 GPR161 GPRC6A GRB10 GRIP2 GRK3 GRK4 GSDMB GSK3B GSN GSTZ1 GTF2IRD2B HACL1 HADHB HAUS4 HDAC10 HELLS HELQ HERC4 HFM1 HHAT HHATL HINT1 HMGN3 HMMR HNRNPA1L2 HNRNPD HNRNPDL HNRNPH1 HPS1 HPS4 HS6ST2 HSD11B1L HSD17B4 HYCC1 IFFO1 IFT54 IFT88 IKBKB IL17RB IL33 INO80E INTS14 IP6K1 IP6K2 IQCH IQCK ISYNA1 ITGA2 ITGA2B ITGAE ITGB1BP1 ITPR1 KAT2A KAT6B KCTD17 KDM1B KDM6A KEAP1 KIAA0586 KIF14 KIF23 KIN KLHL13 KLHL8 KMT2D KPNA5 KTN1 LARP1B LARP4 LAS1L LDLR LEKR1 LETMD1 LHPP LIMA1 LMF1 LPCAT4 LRIG2 LRP8 LRRC69 LRRFIP2 LRRIQ1 LTBP1 LYPLA1 MACROH2A1 MAD1L1 MADD MAGI1 MAP3K4 MAP4K3 MAP7 MAPK14 MARK2 MARK3 MATK MATR3 MCOLN3 MCTP1 MED16 MEF2A MEGF6 MEGF8 MEIS3 MELK METTL23 METTL3 MFF MFSD8 MICOS10 MINDY3 MINK1 MIS18BP1 MISO1 MKI67 MLXIPL MON1A MON2 MPDZ MPHOSPH9 MPI MPP2 MPP3 MPPE1 MPV17 MPZL1 MRNIP MRPL33 MTA1 MTCH2 MTERF4 MTX1 MYO15A MYO5C N4BP2L2 NAALADL1 NASP NAT1 NBPF1 NBPF15 NBPF8 NCAPG2 NCKIPSD NCOR2 NDRG4 NEIL2 NFAT5 NFATC3 NFU1 NGLY1 NHSL2 NIN NIPA2 NLGN3 NOL9 NPAS1 NPHP3 NPHP4 NR1H3 NT5C3A NUMB NUSAP1 OBSCN ODF2L OGA OGT OMA1 OPTN OSBPL3 OTUD5 P4HA2 PACRGL PACSIN3 PAM PAMR1 PAN2 PAN3 PAQR6 PARPBP PATL2 PCBP2 PCM1 PCNX1 PCSK5 PDE9A PEX16 PGAP2 PHOSPHO2-KLHL23 PHYKPL PI4KB PIF1 PIGG PIGN PIGO PIGQ PIP5K1A PIP5KL1 PISD PLCB4 PLCE1 PLEKHA5 PLEKHA6 PLEKHM2 PMS2 POC1A POGLUT1 POGZ POLD2 POLK POLL POLM POLQ POLR1B POMT1 PPFIA4 PPHLN1 PPIL3 PPP1R12B PPP1R1A PPP2R3C PPP3CB PPP4R3B PPRC1 PQBP1 PREB PREPL PRIMPOL PRMT5 PRMT9 PRR5-ARHGAP8 PRUNE1 PSRC1 PTK2 PTP4A2 PTPN13 PTPRS PXK PYGL QTRT2 R3HCC1L R3HDM1 RAB24 RAB26 RAB28 RAB6A RABEPK RABGAP1 RABL2A RACGAP1 RAD51D RADX RAPGEF1 RASGRP1 RBM17 RBM39 RBM5 RBM6 RBSN RCC1L RCCD1 RCL1 REXO4 RFX3 RHBDD1 RHCE RHOT1 RIF1 RIMS3 RIOX2 RNF135 RNF145 RNF19B RNF44 RO60 RPS10-NUDT3 RPS6KC1 RSPO4 RSU1 RTCA RUBCNL RUFY2 RUFY3 RYR2 SAMD13 SAP30L SAT1 SAXO4 SCAI SCFD1 SCMH1 SEC24B SEC31A SEC31B SELENBP1 SEMA4F SEPHS1 SERGEF SETD2 SETDB2 SEZ6L2 SFI1 SFXN2 SFXN5 SH3BP5 SH3D19 SH3GLB1 SIN3B SKA3 SKIC8 SLC23A3 SLC24A1 SLC25A23 SLC25A44 SLC25A51 SLC26A11 SLC30A6 SLC30A7 SLC33A1 SLC35F5 SLC37A4 SLC47A1 SLC68A1 SLC9A5 SLC9A8 SLC9B1 SLCO4A1 SLTM SMC5 SNRPE SNTG2 SNX14 SNX17 SNX19 SNX32 SNX5 SOS1 SPAG9 SPATA18 SPATA6 SPG11 SPIRE1 SPOCD1 SPOP SRSF5 SS18 SSR1 ST3GAL3 STAC STEAP3 STK25 STKLD1 STOML1 SUCO SUGCT SUGP2 SUMF2 SUPT20H SYCP2L SYS1 TACC2 TANC1 TANGO2 TASOR TAT TATDN1 TBC1D32 TBC1D5 TBX18 TCAIM TCP1 TENM1 TERF1 TESMIN TGFBR1 THBS4 THRB THUMPD2 THYN1 TMC6 TMCC1 TMEFF2 TMEM117 TMEM135 TMEM143 TMEM161A TMEM168 TMEM175 TMEM218 TMEM25 TMEM266 TMEM45A TMX2 TNRC6A TOGARAM2 TOMM40L TOR2A TPD52L2 TPM2 TRA2A TRAPPC13 TRIM11 TRIM41 TRIM66 TRIT1 TRMT2B TRPC1 TSEN15 TSLIG1 TSNAXIP1 TTC38 TTC6 TTLL1 TTLL5 TUBD1 TUBE1 TULP3 TUT4 TXNL4A U2AF1 U2SURP UBAP2 UBE2F UBL7 UBXN11 UCHL5 UGGT2 UHRF2 UIMC1 ULK3 UPF3A UPP1 USP28 USP33 VEZT VIPR1 VIRMA VLDLR VPS13C VPS29 VSIG10 WDR27 WDR90 WDSUB1 WWC1 WWOX XRN1 XRRA1 YAF2 YBEY YTHDF3 YY1AP1 ZCCHC10 ZCCHC17 ZDBF2 ZDHHC16 ZDHHC20 ZFAND4 ZFYVE19 ZMIZ2 ZMYM1 ZMYM2 ZMYND8 ZNF133 ZNF138 ZNF140 ZNF250 ZNF263 ZNF280D ZNF283 ZNF286A ZNF33B ZNF346 ZNF451 ZNF483 ZNF550 ZNF573 ZNF611 ZNF618 ZNF619 ZNF638 ZNF655 ZNF695 ZNF74 ZNF75D ZNF782 ZSCAN29 ZUP1 ZYG11A

Column: NIHMS1510871-supplement-5.xlsx-MXE_In-geneSymbol
Caption: RBM17, U2SURP, or CHERP function on both annotated alternative splicing (AS) (Figure 6A; Tables **S4**)
Genes (812): AADAT AAMDC AASS ABCA7 ABHD1 ACAA1 ACAD10 ACBD5 ACCS ACOXL ACP1 ACP2 ADAM22 ADAM8 ADAMTS19 ADGRA2 ADGRL1 ADGRV1 AFMID AGPAT3 AGTPBP1 AHRR AK2 ALG13 ALKBH8 ANAPC11 ANGPTL4 ANKAR ANKRD10 ANKRD12 ANKRD36 ANKRD36B AP1G2 AP2M1 APOO APTX AQR ARB2A ARHGAP22 ARHGAP44 ARHGEF2 ARHGEF7 ARID4B ARIH2 ARL15 ARL6 ARMC3 ARMCX5 ARPC4-TTLL3 ARRB2 ASIC1 ASIC3 ATF2 ATF7IP2 ATG12 ATG13 ATG4D ATM ATOSA ATP7B ATP9B ATRX ATXN1 ATXN2L AUH AZIN2 BABAM2 BANP BARD1 BBOF1 BBS5 BCL2L12 BCL7A BCS1L BEND7 BEST1 BIN1 BIRC6 BLTP3B BPTF BRF1 BTAF1 BUB3 C11orf65 C14orf132 C16orf46 C20orf96 C2CD5 C2orf92 C4orf33 C9orf72 CA8 CACHD1 CACNA1H CACNB4 CAMKMT CAND2 CAP2 CAPN3 CAPRIN2 CARD8 CARF CARMIL1 CASK CASP8 CAST CATSPER2 CATSPERE CC2D1B CCDC136 CCDC138 CCDC14 CCDC157 CCDC171 CCDC32 CCDC66 CCDC7 CCDC82 CCNDBP1 CCNQ CCSER1 CCT3 CD44 CD46 CDC25C CDK5RAP1 CDK5RAP3 CDKL3 CDS1 CELF5 CENATAC CENPL CENPS-CORT CENPT CEP126 CEP135 CEP192 CEP43 CEP57L1 CEP95 CERT1 CES3 CFAP44 CFLAR CHD1L CHKB CHN1 CHPF2 CHST15 CHTF8 CIRBP CLHC1 CLN3 CLSTN1 CLTA CNTLN CNTNAP3 CNTRL COL13A1 COL25A1 COL4A5 COLEC11 COMMD4 COP1 COX10 CPEB3 CPLANE1 CREBBP CROCC CRYBB3 CSNK2A1 CTDP1 CTNND1 CUL9 CYB561D1 CYP2S1 CYRIB DAG1 DAGLB DCLRE1C DEDD2 DENND1A DENND4B DEPDC5 DGUOK DHDDS DHDH DHRS12 DIABLO DIAPH2 DIAPH3 DIS3 DISP1 DLG1 DMKN DMTF1 DMTN DNAH10 DNAH14 DNAH6 DNAJC10 DNASE1L1 DNHD1 DNM2 DOCK3 DONSON DPH7 DPM2 DPP7 DPY19L3 DSN1 DTNA DTNB DTNBP1 DUS4L DYNC2H1 ECT2 EDA2R EDC3 EEF1AKMT2 EFCAB5 EFCAB6 EHHADH EIF4A2 EIF4G3 EIPR1 EME1 EMID1 ENOSF1 ENTPD6 EPB41 EPB41L1 EPB41L3 EPM2A EPS15L1 ERAL1 ERBB2 ERCC6 ERI2 ERI3 EVC EXO1 EXOC1 EXOSC9 FAM168A FAM184A FAM185A FAM228B FANCM FARSB FASTK FASTKD1 FASTKD4 FBRSL1 FBXL4 FBXL6 FCGRT FGFR2 FGFR3 FHAD1 FHIP1A FHIP1B FHIT FIP1L1 FNDC7 FOXM1 FRAS1 FSTL4 FUZ FXN GALK2 GALNT13 GALT GAPVD1 GARIN1B GARNL3 GART GBA2 GCDH GCNT1 GDPD5 GGCX GIPR GK5 GLMN GMPR2 GOLGA2 GOLGA3 GOLGA4 GOPC GPBP1 GPM6A GPR155 GPR180 GREB1L GRK4 GSDMB GSTZ1 HACE1 HECTD2 HELQ HEMK1 HERC4 HERPUD2 HES4 HFM1 HHAT HIP1 HIPK3 HM13 HMGCS1 HMGXB3 HNRNPD HNRNPH3 HPS4 HROB HSF1 IFT122 IKBKB IL17RB IL17REL ILF2 IQCH IQCK IQUB ITGAE ITGB3BP ITIH4 JMJD1C KANSL3 KAT2A KAT6B KCTD19 KDM6A KHDRBS1 KIAA1191 KIAA1328 KIAA1549 KIF12 KIF13A KIF13B KIF21A KIF23 KLHL20 KLHL32 KLHL8 KMT2D KPNA5 KTN1 KYAT3 L3MBTL1 LAMP2 LARGE1 LARP1B LARP4 LCN15 LEKR1 LETM2 LETMD1 LIN7B LIN9 LNPK LOXL1 LPCAT2 LRP8 LRR1 LRRC23 LRRC36 LRRC49 LRRC69 LRRFIP1 LRRFIP2 LTAP1 LTBP1 LUC7L LYPD6B LYPLAL1 LZTR1 MAD1L1 MADD MAK MANBA MAP2K5 MAP3K15 MAP4K2 MAPK12 MBD1 MCCC1 MCM8 MCPH1 MDM4 MED12L MED16 MEGF6 METTL22 METTL26 MFF MGA MICU3 MIPOL1 MISO1 MKI67 MLXIPL MND1 MOGS MON2 MOSPD1 MPDZ MPHOSPH9 MPI MPPE1 MR1 MRPL22 MRPL55 MRPS2 MRRF MTA1 MTCH2 MTCL3 MTERF4 MTMR2 MTMR3 MTMR7 MTRF1L MYH3 MYNN MYO18A MYO3A MYSM1 N4BP2L2 NAE1 NASP NBN NBR1 NCAPG NCAPG2 NCOR2 NDOR1 NDUFA5 NEB NEO1 NFAT5 NFIB NGLY1 NMNAT3 NOL8 NOTUM NOVA1 NOXA1 NPAS1 NPL NPM1 NPNT NPRL3 NQO2 NR2C1 NR2C2 NSD2 NSDHL NT5C2 NT5C3A NTPCR NUDT13 NUDT22 NUMA1 NUP42 NUP54 NUSAP1 OARD1 OCIAD1 ODF2 ODF2L OGDH OGT OPA1 ORC4 PABIR2 PACRGL PAQR5 PAQR6 PARD3 PARPBP PCED1A PCK2 PCLO PCMTD1 PCNX1 PDE9A PDK1 PDS5B PEAK1 PGAP2 PHC1 PHF14 PHF7 PHKB PHYHD1 PHYKPL PIGF PIGG PITRM1 PLAGL1 PLCB4 PLEKHA5 PLEKHB2 PLS3 PLSCR4 PNCK PNISR PNKD POLK POLL POLM POM121 POP4 PPHLN1 PPOX PPP1R12B PPP6R3 PPRC1 PPT2 PQBP1 PREPL PRIMPOL PRKAB2 PRKRA PRMT5 PRRC2C PRSS16 PRUNE1 PRUNE2 PSTK PTER PTK2 PTPN18 PTPRM QRICH1 QSER1 R3HCC1L R3HDM1 R3HDM2 RAB6A RABEP1 RABEPK RACGAP1 RAD52 RANBP10 RANBP17 RAPGEF2 RASA3 RASGRP1 RBM34 RBM39 RBM48 RBM5 RBM6 RCOR3 REPS1 RESF1 REV3L RFC2 RFESD RFX3 RHBDD1 RHBDL3 RIMS2 RMDN1 RNF121 RNF135 RNF144B RNF146 RNF170 RNF185 RNF19A RNF34 RNF41 ROBO3 ROGDI RPAIN RPL18 RPP14 RPRD2 RPS6KC1 RSKR RTKN RTN2 RUSC1 SAE1 SAMD4A SANBR SCAF11 SCAF8 SCAI SCLT1 SCMH1 SCML1 SCN8A SEC11A SEC24B SEC31B SELENBP1 SELENOI SEMA4B SETX SFI1 SFXN5 SH3BP5 SH3D19 SH3RF3 SLC10A7 SLC13A3 SLC22A15 SLC25A16 SLC25A17 SLC25A19 SLC25A36 SLC25A37 SLC25A40 SLC26A11 SLC2A13 SLC2A8 SLC35A3 SLC35F5 SLC35F6 SLC35H1 SLC39A9 SLC47A1 SLC4A5 SLC50A1 SLC67A2 SLC9A2 SLFN5 SMC1B SMC4 SMPD4 SNAP91 SNRPB SNX14 SPAG16 SPATA18 SPIDR SPIN1 SPOP SPRED2 SRP19 SRP72 SRSF10 SRSF11 SRSF5 SRSF6 SRSF7 SSBP3 SSR1 ST7L STK36 STRIP1 STRIP2 STRN3 STX16 STX17 SUMF2 SUPT20H SUPT7L SUV39H2 SYCP2L SYNCRIP TACC2 TANC1 TASOR2 TASP1 TBC1D15 TBC1D23 TBC1D26 TBC1D32 TBC1D7 TBCCD1 TBL1X TCAIM TCTN1 TDP2 TECTA TENM1 TENT2 TERT TESK1 TEX14 TEX30 TEX9 THAP6 THEM4 THYN1 TIAL1 TIRAP TLK2 TLR5 TMEM120B TMEM126B TMEM134 TMEM135 TMEM145 TMEM234 TMEM254 TMEM260 TMEM62 TNFSF12-TNFSF13 TNFSF13 TNRC6A TOE1 TOMM40L TOP6BL TOR2A TP73 TPCN2 TPD52L2 TRA2A TRAPPC13 TRIM16 TRIT1 TRMT1 TRMT10B TRMT2B TRNAU1AP TROAP TRPC1 TSC2 TSEN2 TSGA10 TSLIG1 TSPAN9 TSTD3P TTC23 TTC3 TTI1 TTLL3 TTYH3 TUB TUBD1 TUBE1 TUT4 U2AF1L4 U2SURP UACA UBAP1 UBAP2 UBAP2L UBE2F UBE2J2 UBE3B UBE4A UBXN11 UGGT2 UHRF2 ULK4 UMPS UPF3A USP15 USP33 USP44 USP53 USP8 VCAN VEZT VMA12 VRK2 WAC WDR27 WDR4 WDR45 WDR59 WDR62 WDR90 WIPF2 WWOX WWP1 XRRA1 YEATS2 YLPM1 YPEL5 ZCWPW1 ZDHHC16 ZDHHC5 ZFAND6 ZFX ZGRF1 ZKSCAN8 ZMAT1 ZMYND8 ZNF107 ZNF133 ZNF138 ZNF195 ZNF254 ZNF268 ZNF286A ZNF33B ZNF346 ZNF547 ZNF548 ZNF559 ZNF559-ZNF177 ZNF655 ZNF678 ZNF692 ZNF700 ZNF711 ZNF77 ZNF789 ZNF83 ZNG1E ZRANB3 ZSCAN26 ZSCAN32
